Paper: PMC5065306
Source: Rummagene, which extracts columns of genes from supplementary tables. Genes are given as human symbols even where the study used another organism, and not in the table's order.

Column: ijmm-38-05-1450.nxml--Gene
Caption: PA2G4 and SOD2 were the top 5 protein nodes with the highest connection degrees (**Table II**)  Genes with the top 5 node degrees in PPI networkTSPONCLNDUFAB1PA2G4SOD2
Genes (5): NDUFAB1, NUCLEOLIN, PA2G4, SOD2, TSPO
